Source: Rummagene, which extracts columns of genes from supplementary tables. Genes are given as human symbols even where the study used another organism, and not in the table's order.

Genes (11): CD276 CD33 CD5 CD7 CLEC12A EGFR ERBB2 FOLH1 GPC2 IL3RA L1CAM
Column: v319.xml-Table_1-Target

Paper: PMC11139555
